Source: Rummagene, which extracts columns of genes from supplementary tables. Genes are given as human symbols even where the study used another organism, and not in the table's order.

Genes (20): CCND1 PRKD2 ACTG1 CREBBP HUWE1 KMT2C ARID1A BRAF CYLD UBR5 TRAF3 KRAS DIS3 FGFR3 MAX TP53 EGR1 NRAS IRF4 ATM
Column: tacg-14-241.nxml--Gene
Caption: mutated in 20–23%, 19–20%, 1–11%, 6–11%, 6–12% and 8–12% of newly diagnosed MM, respectively40,80,81 (**Table 2**)  Recurrent Mutations Observed in Multiple MyelomaKRASNRASDIS3TENT5C (previously FAM46C)BRAFHUWE1TP53TRAF3EGR1ATMH1–4 (previously HIST1H1E)FGFR3UBR5PRKD2CYLDACTG1IRF4MAXKMT2CCREBBPCCND1ARID1A

Paper: PMC8092627
